Paper: PMC5527460
Source: Rummagene, which extracts columns of genes from supplementary tables. Genes are given as human symbols even where the study used another organism, and not in the table's order.

Column: MOL2-11-470.nxml--Human_ortholog
Caption: To test this, we applied a similar filter as Deshpande et al. (20**1**)  Synthetic lethal partner with RAS1/2 in yeast identifies putative synthetic lethal partners of RAS in human genomeRFC5UBXN7RAD18RPS16PDHBTHUMPD1RPL37ELP2NUP54PEX10PEX14ALG1PATL1VPS41HRSP12UBCRPS19KTI12PARLTRMUMPHOSPH10RAD51PHB2DHPSFEN1VPS28CTNSDENRAANATDAD1TMEM97EFTUD1EMG1MRE11AORC2LACOT8LSM6DDX31RRAS2 RRAS
Genes (37): AANAT, ACOT8, ALG1, CTNS, DAD1, DDX31, DENR, DHPS, ELP2, EMG1, FEN1, KTI12, LSM6, MPHOSPH10, MRE11, NUP54, ORC2, PARL, PATL1, PDHB, PEX10, PEX14, PHB2, RAD18, RAD51, RFC5, RIDA, RPL37, RPS16, RPS19, THUMPD1, TMEM97, TRMU, UBC, UBXN7, VPS28, VPS41
